Gene lists read by software from the paper's tables and supplementary files (Rummagene). Names were converted to human gene symbols, whatever the organism studied; row order is not kept.

Genes (10): CFAP251, CNTNAP2, DEFA4, DMBT1, GNGT2, MOB3B, MT1M, PSG9, RERGL, SLC25A21
Column: ijms-26-02468.nxml-Table_4-MKN7

Genes (10): CFAP251, CRYM, CUX2, CYBB, DEFA4, DMBT1, PASD1, PSG9, SLC25A21, SLCO1B3
Column: ijms-26-02468.nxml-Table_4-MEL-HO

Genes (10): CFAP251, CUX2, DEFA4, DMBT1, MS4A6A, MT1M, PASD1, PSG9, RERGL, SLC25A21
Column: ijms-26-02468.nxml-Table_4-Unnamed_4

Paper: PMC11942577
